Paper: PMC12132764
Source: Rummagene, which extracts columns of genes from supplementary tables. Genes are given as human symbols even where the study used another organism, and not in the table's order.

Column: JAH3-14-e038341.nxml-Table_3-Gene
Genes (24): ANK1 ARHGAP24 CAV1 CDKN1A CEP85L CNOT1 CSMD1 CX3CR1 KCNH2 KCNQ1 LSP1 MKLN1 MYH7 NCOA2 NOS1AP RNF207 RPL22 SCN10A SCN11A SCN5A SLC35F1 STAC TBX5 USP50

Column: JAH3-14-e038341-s002.xlsx-Table_S4-Unnamed_13
Genes (1418): A2M ABCA12 ABCB8 ABCC11 ABCG2 ABHD5 ABHD6 ABLIM1 ABLIM2 ABTB2 ACAA1 ACO2 ACOT11 ACOT7 ACTN2 ACVR2B ACYP2 ADAMTS12 ADAMTS16 ADAMTS19 ADAMTS2 ADAMTS20 ADAMTS3 ADAMTSL1 ADAMTSL3 ADARB2 ADCY1 ADCY8 ADGRL3 ADGRL4 ADIPOR2 ADPRHL1 ADRA1B ADRA2A ADRA2B AFMID AGAP1 AGBL1 AGMO AGPAT5 AK4 AKAP6 ALDH1L1 ALDH7A1 ALDH9A1 ALKBH3 ALPK1 ALPK3 AMACR AMPD3 AMPH AMY2B ANAPC5 ANK1 ANKFY1 ANKH ANKRD2 ANKRD31 ANO2 AOAH AOC1 AOX1 AP1M2 AP1S1 AP4E1 APBA1 APBB1IP APBB2 APLF ARC ARHGAP10 ARHGAP23 ARHGAP24 ARHGAP26 ARHGAP40 ARHGEF12 ARHGEF38 ARHGEF4 ARHGEF7 ARID4B ARK2C ARL4A ARNT2 ARSB ASAP3 ASCL2 ASTN2 ASXL3 ATF1 ATF6 ATG4D ATOH1 ATOH8 ATP13A3 ATP1A4 ATP1B1 ATP1B3 ATP2A1 ATP2B4 ATP2C2 ATXN1 ATXN2L ATXN7 AUTS2 B4GALNT3 B4GALT5 BAIAP2 BATF BAZ2B BBS9 BCCIP BCL10 BCL11B BCL2L14 BFSP1 BIRC5 BLTP3A BLZF1 BMF BNIP3L BPNT2 BRAF BRCA2 BRD9 BRMS1L BRSK1 BSND C11orf42 C16orf82 C1orf52 C2orf42 C8orf89 CABCOCO1 CACNA1A CACNA1B CACNA1C CACNA1D CACNA1G CACNA1H CACNA2D1 CALN1 CAMK1D CAMK2D CAMKK1 CAMTA1 CAND1 CAPN15 CARD11 CARMIL2 CASP7 CASR CATSPERB CAV1 CAV2 CBLB CBX1 CCBE1 CCDC13 CCDC141 CCDC149 CCDC181 CCDC190 CCDC3 CCDC80 CCDC82 CCER1 CCK CCL1 CCNY CCT4 CCT6B CD19 CD226 CD244 CD34 CD48 CD5L CD96 CDC14A CDC42BPA CDH11 CDH12 CDH13 CDH2 CDH3 CDH4 CDH8 CDHR2 CDK13 CDK8 CDKN1A CDYL2 CECR2 CELF2 CEMIP CENPU CENPW CEP192 CEP350 CEP44 CEP57L1 CEP85L CETN1 CFAP210 CFAP263 CFAP91 CFL1 CHD1L CHODL CHPT1 CHST11 CHST6 CHST8 CHSY1 CIB4 CIMAP1D CIMIP2C CLDND2 CLINT1 CLIP2 CLK1 CLMP CLPB CLSTN2 CLVS1 CMIP CMTM7 CMTM8 CNGB1 CNOT1 CNPY1 CNTN3 CNTN4 CNTN5 CNTNAP3 COBL COBLL1 COG5 COL23A1 COL25A1 COL5A3 COL6A3 COLQ COMMD10 COPZ2 COQ8B CORO1A COX7B2 CPA6 CPE CPLANE1 CPOX CPVL CPXM1 CRABP2 CRB1 CREB5 CRIM1 CRISPLD2 CRP CRPPA CSDC2 CSMD1 CSMD2 CSNK1E CSRNP1 CST4 CSTF1 CSTF2T CTDSPL CTIF CTNNA3 CTNND2 CUL1 CUL3 CWC22 CX3CR1 CXADR CXXC5 CYB5D2 CYP27A1 CYP4F22 DAAM2 DCAF5 DCDC2C DCLK3 DCN DDOST DDR2 DDRGK1 DDX1 DDX60L DEFB107B DEFB115 DEFB4B DENND5A DFFB DGKB DHRS3 DHX32 DIAPH3 DIP2A DIP2C DKK2 DLC1 DLEC1 DLGAP1 DNAH11 DNAH12 DNAJC11 DNAJC15 DNER DNM3 DOCK2 DOCK3 DOCK4 DOCK6 DOK6 DPF3 DPH6 DPP9 DPT DPY19L1 DPYD DPYSL2 DRAXIN DRC11 DRC8 DRG1 DST DSTNP4 DUSP16 DUSP7 E2F3 ECE1 EDAR EDNRA EEPD1 EFHB EFHD1 EFNB2 EFR3A EHBP1L1 EHF EIF3E EIF4E3 EIF4EBP1 EIF4G1 EIF4G3 ELFN2 ELOVL2 EML2 EMP2 ENG ENKUR ENSA ENTPD8 ENTREP2 EPAS1 EPB41L4A EPHA4 EPHA7 EPM2AIP1 EQTN ERBB4 ERCC6L2 ERG ERI1 ESM1 ESRRG ETNK2 ETV1 ETV3 ETV6 ETV7 EXOC6 EXOG EXPH5 EYA4 F13A1 F5 FAAP20 FADS2 FAF2 FAIM2 FAM110C FAM161A FAM171A1 FAM184A FAM216B FAM222A FAM81A FAM91A1 FANCC FARS2 FASTKD1 FASTKD2 FAT1 FAT3 FBXL2 FBXO32 FBXO36 FCGBP FCRL1 FCRL2 FCRL3 FCRL4 FCRLA FER FGF9 FGR FHL2 FIGN FKBP10 FKBP7 FMN1 FMNL2 FMO3 FMO4 FMOD FN1 FNDC1 FNDC3B FOXI2 FOXN3 FOXP1 FPGT-TNNI3K FREM1 FRMD3 FRMD4A FRMD4B FSIP1 FSTL4 FSTL5 FTO FUT3 FXYD2 FYB2 GAA GABPB1 GABRA2 GABRB1 GABRG3 GAD2 GALNT17 GALNT8 GALP GAS7 GBE1 GCLC GCN1 GCOM1 GDA GINS3 GINS4 GLB1 GLI2 GLIS2 GLIS3 GLRB GMDS GNAI1 GNAS GNAT1 GNB1L GNB4 GNG2 GNG4 GNGT1 GOLGA4 GOLGA5 GORASP1 GPA33 GPAM GPAT4 GPATCH2 GPBP1 GPD1 GPD1L GPD2 GPM6A GPR107 GPR153 GPR27 GPR88 GPRIN3 GRAMD1B GRB10 GREM2 GRID1 GRID2 GRIK3 GRIN2A GRIN2B GRK7 GRM2 GSE1 GSK3B GTF2F2 GUCY1B1 GYG1 GYPA GZMA HACD2 HACL1 HAL HAND1 HAS3 HBG2 HCN4 HDAC9 HDC HEMK2 HERC2 HERPUD2 HES2 HES3 HEYL HHAT HIF1AN HIPK2 HIVEP1 HIVEP2 HK3 HLA-DPA1 HLA-DRA HLA-G HLCS HLTF HMCN1 HMGA2 HNF1B HNRNPH1 HOXA1 HOXA11 HP1BP3 HS6ST1 HS6ST3 HSD17B7 HSF5 HSPA14 HSPB3 HTT HYCC2 ICMT IDE IGF1R IGF2 IKZF3 IL17C IL19 IL1RN IL22RA2 IL2RA INHBA INS-IGF2 INTS11 INTS3 IQANK1 IQCJ-SCHIP1 IQCN IQGAP1 IQSEC3 IRAK2 IRS1 IRX2 ISM1 ITCH ITGA9 ITGB8 ITPR2 JAK3 JAKMIP1 JAZF1 JDP2 JRKL KALRN KATNIP KAZN KBTBD8 KCNA3 KCNAB1 KCNAB2 KCNB1 KCNB2 KCND2 KCND3 KCNE4 KCNH2 KCNIP1 KCNJ10 KCNJ3 KCNK5 KCNK9 KCNMA1 KCNMB2 KCNQ1 KCNQ3 KCNQ4 KCNS3 KCTD16 KDM2B KDM3A KDR KIAA0232 KIAA0319 KIAA1217 KIAA2012 KIF16B KIF25 KIF26B KIRREL3 KLF12 KLHL14 KLHL23 KLHL31 KRCC1 KRR1 KRT71 KSR2 L1TD1 L3MBTL4 LACRT LAMA1 LAPTM4B LARGE1 LARP4 LARS2 LCE3A LCOR LDLRAD3 LEPR LGR5 LHFPL3 LHX3 LHX4 LIG3 LILRB5 LINGO1 LINGO2 LIPA LITAF LMBRD2 LMX1A LONRF1 LPP LRFN5 LRIT3 LRRC15 LRRC74A LRRFIP1 LRRFIP2 LRRK1 LRRTM4 LSM1 LSM14B LSP1 LTBP3 LTN1 LUM LURAP1L LY6E LY6H LY75-CD302 LYNX1 LYRM4 LYZL4 MAB21L3 MACC1 MACROD1 MACROD2 MADCAM1 MAGI1 MAGI2 MAML2 MAML3 MAN1A2 MAN2B1 MANEA MAP1LC3B2 MAP3K19 MAP3K7 MAPK3 MAPK4 MAPK6 MAPKAP1 MARK1 MARVELD1 MAST4 MBD5 MCRIP2 MDGA1 MDGA2 ME1 ME3 MEGF11 METTL5 MFN1 MGAT5 MGRN1 MIB2 MICAL3 MICU2 MIER2 MKLN1 MLH1 MN1 MOB3B MORF4L1 MPL MPP7 MRC2 MRGPRG MRPL45 MRPL55 MSANTD2 MSH2 MSRA MTMR9 MTRR MUC16 MUC22 MUC5AC MUC5B MVB12B MYCBP2 MYEOV MYH11 MYH6 MYH7 MYO16 MYRFL MYT1 MYT1L NAALADL2 NALF1 NANOS2 NAV1 NAV2 NBPF3 NCAM1 NCAN NCK2 NCMAP NCOA2 NCOR2 NDRG4 NDST4 NDUFB9 NDUFS3 NEBL NEDD4 NEDD4L NEK7 NELL1 NEO1 NETO1 NFASC NFATC2 NFATC2IP NFE2L2 NFIA NFYB NGEF NHLH2 NHSL1 NINJ2 NKAIN2 NKX2-3 NKX2-5 NKX6-3 NLRP1 NLRP13 NLRP6 NME7 NMUR2 NOG NOL10 NOL4 NOL9 NOS1AP NOS3 NOTCH4 NOX5 NPAS3 NPHP4 NR3C2 NR4A2 NR5A1 NR5A2 NRDE2 NRG3 NSD1 NSG1 NT5C1A NT5C1B NTM NTRK2 NUB1 NUDT4 NUP210 NXPH1 OBSCN OCA2 ODAD4 OLFML2B ONECUT3 OPA3 OPCML OPTC OPTN OR1L8 OR1M1 OR2T2 OR2T34 OR4F6 OR6C1 OR6M1 OR6X1 ORC2 OSBPL10 OSBPL5 OSBPL6 OSTM1 OTOF OXSR1 PABPC3 PACRG PAEP PAFAH2 PAG1 PAH PALM PALMD PAPPA2 PARD3 PARD3B PAX2 PBLD PBX3 PC PCDH12 PCDH9 PCDHGA1 PCED1B PCLO PCNX1 PCP4L1 PCSK5 PCSK9 PDCD1LG2 PDCD6IP PDE1C PDE2A PDE4C PDE6C PDE8A PDHA2 PDHX PDIA6 PDK4 PDLIM1 PDS5B PDSS2 PDZD2 PDZRN3 PEMT PGLYRP4 PGM5 PGR PHACTR2 PHB2 PHF13 PHF20 PHF21A PHF5A PHKB PHRF1 PID1 PIK3AP1 PIK3C2A PIK3R6 PIM1 PITPNM2 PITX2 PKD1L2 PKD2L2 PKIB PKNOX2 PLA2G4A PLBD2 PLCE1 PLCXD2 PLCXD3 PLEC PLEKHA3 PLEKHA6 PLEKHG1 PLEKHG5 PLEKHS1 PLK2 PLPP2 PLPP3 PLPPR4 PLSCR1 PLXNA1 PLXNA2 PMAIP1 PNPLA8 POC1A PODXL POLR3H POMGNT2 POMP POR POU3F2 PPARG PPARGC1A PPFIBP2 PPIG PPL PPP1R13B PPP1R3A PRCC PRDM6 PRDM8 PRELID2 PREX1 PRKAA2 PRKAB2 PRKAR2B PRKCA PRKCB PRKCD PRKCE PRKCZ PRKD1 PRKG1 PRKG2 PRMT2 PRMT2IP PRPF40B PRR14L PSMB2 PSMD11 PSMD5 PTBP2 PTGER2 PTH2R PTK2B PTN PTPN18 PTPRD PTPRG PTPRJ PTPRN2 PTPRQ PTPRR PUS7 PXDC1 PYROXD2 QKI QSOX1 QTGAL QTMAN RAB10 RAB11FIP4 RAB11FIP5 RAB6B RABEP2 RAD21L1 RAD9A RAI14 RALGPS1 RAP1GDS1 RARB RARS1 RASA3 RASGEF1B RASL11B RAX2 RBFOX3 RBM28 RBM38 RBM42 RBMS1 RBMS3 RCAN1 RCN1 REEP1 RELN REN RERGL RFFL RFT1 RFX2 RGL3 RGMA RGS4 RGS5 RGS6 RGS7 RGS9 RGSL1 RHCE RHCG RHOF RIPK3 RIPOR2 RLN3 RNF103-CHMP3 RNF139 RNF14 RNF166 RNF2 RNF207 RNF216 RNF220 RNF4 RNF44 RNF6 RNF7 RNH1 ROBO1 RORB ROS1 RP1L1 RP9 RPA1 RPH3AL RPIA RPL22 RPS5 RPS6KA5 RREB1 RRM2 RSF1 RSPO4 RSU1 RTF1 RTTN RUFY1 RUNX3 RYR2 S100A2 S100B SACM1L SAMD12 SAMD4A SAMD5 SAP30L SASH1 SBNO2 SCAMP4 SCG2 SCN10A SCN11A SCN3B SCN5A SCN7A SCN9A SCNN1A SCNN1D SCTR SCUBE2 SDC1 SDC2 SDHC SDK1 SEC11C SEC14L1 SEMA3A SEMA3F SEMA4D SEMA6D SENP2 SENP6 SEPTIN7 SERGEF SERPINA3 SERPINI2 SERTM1 SESTD1 SETBP1 SETD1B SETD6 SEZ6L SF3B2 SF3B5 SFMBT2 SFRP1 SFXN5 SGCG SGCZ SGTB SH2B1 SH3BP5 SH3GLB1 SH3PXD2A SH3RF3 SHANK2 SHC2 SIAH1 SIM2 SIMC1 SIPA1L1 SKAP1 SKAP2 SKI SLAMF1 SLC14A2 SLC16A7 SLC19A2 SLC20A1 SLC20A2 SLC22A11 SLC22A14 SLC24A2 SLC24A3 SLC25A12 SLC25A38 SLC27A1 SLC2A14 SLC30A8 SLC35B4 SLC35F1 SLC35F4 SLC38A7 SLC39A11 SLC45A2 SLC46A2 SLC4A10 SLC4A3 SLC4A4 SLC51A SLC52A1 SLC5A7 SLC67A2 SLC6A11 SLC6A3 SLC8A1 SLC9A2 SLC9A9 SLCO3A1 SLCO5A1 SLITRK5 SMAD9 SMARCB1 SMIM13 SMPD3 SMPDL3A SMUG1 SMYD3 SNRPF SNRPN SNTB2 SNTN SNX10 SNX11 SNX25 SNX6 SORCS1 SORCS2 SOX5 SOX7 SPACA6 SPACA7 SPAG11A SPAG11B SPATA2L SPATA6L SPATS2L SPECC1L SPEF2 SPHKAP SPMAP2L SPMIP9 SPNS1 SPNS3 SPPL2A SPRED1 SPRR2G SREBF1 SRGAP1 SRPK2 ST18 ST3GAL1 ST3GAL3 ST7 ST8SIA1 ST8SIA4 STAC STAM2 STAP1 STC1 STC2 STEAP1B STK10 STK11IP STK38 STN1 STX8 STXBP5L SUCO SUSD5 SVIL SYMPK SYNDIG1 SYNE1 SYNPO2 SYNPR SYT10 SYT12 TACC2 TACR1 TACR3 TAF2 TAF7 TAFA2 TAFA5 TANC1 TANGO6 TAS2R16 TASP1 TATDN1 TBC1D16 TBC1D4 TBCD TBCE TBCK TBL1XR1 TBX15 TBX20 TBX5 TBXAS1 TCERG1L TCF4 TCP11L2 TDRD3 TEAD1 TEAD4 TEC TEF TENM2 TENM3 TENM4 TENT5A TESC TFDP2 TH THAP12 THAP2 THBS4 THNSL2 THOP1 THSD7A TIAM1 TIAM2 TIMCC TJP1 TKT TLE3 TLK1 TLL1 TMC5 TMEM106B TMEM11 TMEM120B TMEM132C TMEM132E TMEM17 TMEM182 TMEM192 TMEM45A TMEM74 TMPRSS15 TMTC2 TMX3 TNFSF11 TNIK TNNI2 TNNT3 TNR TNS1 TNS3 TOB2 TOLLIP TOP6BL TP53I11 TP73 TPK1 TPO TPRG1 TRAK1 TRANK1 TRAPPC8 TRIL TRIM3 TRIM32 TRIP12 TRMT1L TRPC6 TRPM7 TRPS1 TRUB1 TSC1 TSLIG3B TSPAN2 TSPAN32 TSPAN5 TSPEAR TTC12 TTC21A TTC7A TTC7B TTLL1 TTN TUFM TXN TYW2 UAP1 UBE2E3 UBE2N UBR3 UBTD1 UCHL5 UHMK1 UIMC1 ULK4 UNC13C UNC5C UPK1A UPP2 UROS USP43 USP46 USP50 USP8 UTP15 UTP4 UTRN VANGL2 VAT1L VAV1 VAV2 VCAM1 VCL VEPH1 VGLL2 VPS26A VRK1 VRK3 VTI1A WASF1 WDPCP WDR48 WDR7 WFDC2 WNT11 WNT3 WNT3A WNT9A WSCD1 WWC1 WWOX XCL1 XIRP1 XKR5 XKR6 XKR9 XPR1 XRCC4 XXYLT1 XYLB XYLT1 YPEL2 ZBTB16 ZBTB38 ZBTB40 ZBTB7C ZC3H11A ZC3H18 ZDHHC11 ZDHHC20 ZDHHC3 ZFC3H1 ZFHX3 ZFP1 ZFP36L2 ZFP41 ZFP42 ZFPM1 ZNF175 ZNF202 ZNF207 ZNF227 ZNF235 ZNF273 ZNF292 ZNF326 ZNF346 ZNF365 ZNF407 ZNF473 ZNF529 ZNF566 ZNF567 ZNF608 ZNF627 ZNF639 ZNF648 ZNF705G ZNF736 ZNF90 ZNF91 ZNF93 ZNRF4 ZWINT

Column: JAH3-14-e038341-s002.xlsx-Table_S6-Table_S6_Druggability_analysis_of_the_most_significant_SNV_genes_P_10-4
Genes (403): A2M ABCA12 ABCB8 ABCC11 ABCG2 ACTN2 ACVR2B ADAMTS12 ADAMTS16 ADAMTS19 ADAMTS2 ADAMTS20 ADAMTS3 ADAMTSL1 ADAMTSL3 ADCY1 ADRA1B ADRA2A ADRA2B ALDH1L1 ALDH7A1 ALDH9A1 AMPD3 AMY2B AOAH AOC1 AOX1 ATF1 ATP1A4 ATP1B1 ATP1B3 ATP2A1 ATP2B4 ATP2C2 BIRC5 BRAF BRSK1 CACNA1A CACNA1B CACNA1C CACNA1D CACNA1G CACNA1H CACNA2D1 CAMK1D CAMK2D CAMKK1 CASP7 CASR CCDC3 CCDC80 CCK CCL1 CD19 CD226 CD244 CD34 CD48 CD5L CD96 CDC42BPA CDH13 CDH2 CDH3 CDK13 CDK8 CDKN1A CHST11 CHST6 CHST8 CHSY1 CLK1 CNGB1 CNTN4 CNTNAP3 COL23A1 COL25A1 COL5A3 COL6A3 COLQ CPA6 CPE CPXM1 CRB1 CRIM1 CRISPLD2 CRP CSNK1E CST4 CX3CR1 CXADR CYB5D2 CYP27A1 CYP4F22 DCLK3 DCN DDOST DDR2 DEFB107B DEFB115 DHRS3 DKK2 DPP9 DPT DPYD DRAXIN DST ECE1 EDAR EDNRA ENG EPAS1 EPHA4 EPHA7 ERBB4 ERG ESM1 ESRRG F13A1 F5 FARS2 FAT1 FAT3 FCGBP FCRL1 FCRL2 FCRL3 FCRL4 FCRLA FER FGF9 FGR FKBP10 FKBP7 FMO3 FMO4 FMOD FN1 FREM1 FSTL4 FSTL5 FXYD2 GAA GABRA2 GABRB1 GABRG3 GALP GCLC GLB1 GLI2 GLRB GNAS GPA33 GPD2 GPM6A GPR153 GPR27 GPR88 GREM2 GRID1 GRID2 GRIK3 GRIN2A GRIN2B GRK7 GRM2 GSK3B GUCY1B1 GYPA GZMA HAS3 HCN4 HDAC9 HDC HIPK2 HLA-DPA1 HLA-DRA HLA-G HLCS HMCN1 HSD17B7 HTT ICMT IDE IGF1R IGF2 IL17C IL19 IL1RN IL22RA2 IL2RA INHBA INS-IGF2 IRAK2 ITGA9 ITGB8 ITPR2 JAK3 KALRN KBTBD8 KCNA3 KCNB1 KCNB2 KCND2 KCND3 KCNH2 KCNJ10 KCNJ3 KCNK5 KCNK9 KCNMA1 KCNQ1 KCNQ3 KCNQ4 KCNS3 KDR KLHL23 KSR2 LACRT LAMA1 LEPR LGR5 LILRB5 LINGO1 LINGO2 LIPA LRRK1 LTBP3 LUM LYZL4 MADCAM1 MAN2B1 MAP3K19 MAP3K7 MAPK3 MAPK4 MAPK6 MARK1 MAST4 ME1 MPL MRC2 MRGPRG MUC16 MUC5AC MUC5B MYH6 MYH7 MYT1 NCAM1 NCAN NCOR2 NEK7 NELL1 NMUR2 NOG NOS3 NOTCH4 NOX5 NR3C2 NR4A2 NR5A1 NR5A2 NRG3 NTM NTRK2 NUP210 OBSCN OLFML2B OPCML OPTC OR1L8 OR1M1 OR2T34 OXSR1 PAEP PAH PAPPA2 PCSK5 PCSK9 PDCD1LG2 PDE1C PDE2A PDE4C PDE6C PDE8A PDIA6 PDZD2 PGLYRP4 PGR PIK3C2A PIM1 PKD2L2 PLA2G4A PLBD2 PLK2 PLSCR1 POR PPARG PPIG PRKAA2 PRKCA PRKCB PRKCD PRKCE PRKCZ PRKD1 PRKG1 PRKG2 PSMB2 PTGER2 PTH2R PTK2B PTN PTPRG PTPRJ QSOX1 RARB RELN REN RGS4 RHCE RIPK3 RLN3 RORB ROS1 RPS6KA5 RSPO4 RYR2 S100B SCG2 SCN10A SCN11A SCN3B SCN5A SCN7A SCN9A SCNN1A SCNN1D SCTR SCUBE2 SDC1 SDC2 SEMA3A SEMA3F SEMA4D SENP6 SERPINA3 SERPINI2 SFRP1 SLAMF1 SLC22A11 SLC22A14 SLC27A1 SLC4A3 SLC5A7 SLC6A11 SLC6A3 SLCO3A1 SLCO5A1 SMPDL3A SPAG11A SPAG11B SRPK2 ST3GAL1 ST3GAL3 STC1 STK10 STK38 TACR1 TACR3 TAFA5 TAS2R16 TBXAS1 TEC TH THBS4 THNSL2 TKT TLK1 TLL1 TNFSF11 TNIK TNR TPO TRPC6 TRPM7 TSPEAR TTN TXN UBE2N UHMK1 ULK4 VCAM1 VCL VRK1 WFDC2 WNT11 WNT3 WNT3A WNT9A XCL1 XYLT1

Column: JAH3-14-e038341-s002.xlsx-Table_S9-Unnamed_5
Genes (12): AKAP9 ANK2 CACNA1C CALM3 KCNE2 KCNH2 KCNJ5 KCNQ1 SCN4B SCN5A SNTA1 TRDN
